Source: Rummagene, which extracts columns of genes from supplementary tables. Genes are given as human symbols even where the study used another organism, and not in the table's order.

Genes (19): BMP6, BMX, CD160, CD19, CD22, CD79A, CLEC10A, CR2, EDN1, KDR, MMRN1, MS4A1, PALMD, PAMR1, ROBO4, SHANK3, TAGLN, TNFRSF10C, VWF
Column: 41467_2024_44875_MOESM2_ESM.pdf-46-KLRD1

Genes (1947): AAAS, AACS, AAR2, AARS2, ABCA6, ABCB11, ABCC12, ABCC6, ABCG1, ABCG8, ABI3, ABR, ABRA, ABRAXAS2, ACACB, ACADS, ACBD3, ACKR1, ACKR2, ACOD1, ACOX3, ACSBG2, ACTN2, ACTR3, ACTR6, ACVR1B, ACVR1C, ACVRL1, ADAM20, ADAM21, ADAM23, ADAM33, ADAMTS10, ADAMTS13, ADAMTS14, ADAMTS20, ADAMTS3, ADAMTSL1, ADARB2, ADAT3, ADCK5, ADCY1, ADCY7, ADGRA3, ADGRB1, ADGRB3, ADGRF1, ADGRG1, ADGRG7, ADGRL1, ADGRL3, ADGRV1, ADPRH, ADPRS, ADRA2A, ADRA2B, ADSS1, AFG2A, AGAP2, AGAP3, AGO4, AGRN, AHCTF1, AHCY, AHDC1, AHI1, AHNAK, AICDA, AJM1, AK7, AKAP11, AKR1B10, AKT3, ALKBH7, ALOX12B, ALPK1, ALPK3, AMER3, AMIGO3, AMPH, ANGPTL3, ANK3, ANKFY1, ANKRD12, ANKRD26, ANKRD31, ANKRD33, ANKRD34B, ANKRD36, ANO2, ANO8, ANOS1, ANTXRL, ANXA10, AP1G2, AP1M1, APBA1, APBB1, APOB, AQP12B, AQR, ARAP2, ARFGEF1, ARFRP1, ARGFX, ARHGAP11A, ARHGAP21, ARHGAP22, ARHGAP27, ARHGAP45, ARHGAP9, ARHGEF10, ARHGEF11, ARHGEF16, ARHGEF18, ARHGEF2, ARHGEF40, ARID1B, ARID5A, ARL6IP4, ARMC1, ARMC5, ARMC8, ARRDC1, ARSG, ARX, ASAP2, ASB15, ASB17, ASB8, ASCC2, ASPM, ASTL, ATAD3C, ATCAY, ATG4B, ATOSA, ATP1A2, ATP1A4, ATP2A1, ATP2A3, ATP2B3, ATP2C1, ATP5F1A, ATP8B2, ATRNL1, ATRX, AURKB, AUTS2, AVL9, B3GNT6, B4GALNT4, BAG3, BAG6, BAZ2A, BCAS3, BCL2L13, BCL6, BCL9, BCLAF1, BCOR, BEND3, BICC1, BIN1, BLNK, BLTP3B, BMP1, BMP2, BMP2K, BNC1, BNC2, BNIP3L, BOD1L1, BPI, BRWD1, BTAF1, BTBD7, BTBD8, BTG1, BTG4, BTNL9, BUB1B, C10orf90, C14orf39, C18orf54, C1QTNF2, C1QTNF3, C1orf116, C1orf167, C1orf198, C1orf87, C2CD3, C2CD4A, C5, C6, C6orf132, C6orf141, C6orf89, C8A, CA2, CA3, CA5A, CA6, CA8, CABS1, CACNA1A, CACNA1C, CACNA1E, CACNA1S, CACNG7, CADM4, CAGE1, CAMK2D, CAMSAP2, CAND1, CAND2, CAP2, CAPN14, CAPN15, CARD11, CARM1, CARMIL2, CASK, CASKIN2, CASP5, CASZ1, CATSPER4, CATSPERE, CATSPERT, CBL, CBY2, CBY3, CCAR2, CCDC166, CCDC172, CCDC27, CCDC40, CCDC81, CCDC97, CCHCR1, CCKAR, CCL1, CCM2L, CCN4, CCNB3, CCNG2, CCNP, CCR6, CCSER2, CD163L1, CD177, CD1D, CD1E, CD276, CD86, CDC27, CDC42BPG, CDH10, CDH18, CDH19, CDH2, CDH9, CDHR2, CDK11B, CDK20, CDK5RAP2, CELF1, CELF4, CELF5, CEMIP, CENPB, CENPE, CENPQ, CEP170B, CEP192, CEP290, CEP57, CFAP221, CFAP251, CFAP43, CFAP46, CFAP47, CFAP54, CFAP74, CFAP96, CFP, CGN, CGRRF1, CHAT, CHD1, CHD1L, CHD5, CHD8, CHD9, CHID1, CHRM4, CHRNA7, CHRNB4, CHST10, CHST11, CHST12, CHST3, CHST4, CHST8, CIAO3, CILP2, CKMT1B, CLCA4, CLEC16A, CLIP4, CLPS, CLPTM1, CMC4, CMYA5, CNBD1, CNBD2, CNNM4, CNOT1, CNTN5, CNTNAP1, CNTNAP2, COBL, COG5, COL10A1, COL11A1, COL20A1, COL22A1, COL28A1, COL4A4, COL5A2, COL6A5, COL9A1, COL9A3, COPZ1, COQ3, CORIN, CPAMD8, CPD, CPEB4, CPM, CPNE6, CPS1, CPSF1, CPVL, CPXM1, CPZ, CRACR2A, CREB5, CREBBP, CRISP3, CRTC2, CRX, CSE1L, CSF2, CSF2RB, CSMD1, CSMD3, CSPG4, CST7, CSTF2T, CTBP2, CTCFL, CTNND2, CTU1, CUBN, CUL9, CUX1, CUZD1, CWC22, CWH43, CYFIP1, CYP11B1, CYP2C19, CYP2D6, CYP2S1, CYP4F2, DAPK1, DCAF8L1, DCAF8L2, DCC, DCDC1, DCHS1, DCST2, DDN, DDX17, DDX25, DDX50, DEFB126, DEFB127, DENND1B, DENND4B, DENND4C, DGKE, DGKQ, DHRS1, DHX36, DHX37, DHX8, DIAPH2, DICER1, DIDO1, DIP2A, DIPK1B, DIPK1C, DISC1, DISP1, DISP3, DKK2, DLGAP3, DMD, DMRT3, DMRTA2, DMXL1, DMXL2, DNAH10, DNAH11, DNAH14, DNAH17, DNAH2, DNAH3, DNAH7, DNAH9, DNAI1, DNAJC13, DNMT3B, DNTTIP1, DOCK1, DOCK11, DOCK6, DOCK8, DOP1B, DPF3, DPP4, DPPA4, DPYSL2, DPYSL3, DPYSL5, DRC1, DRC2, DRC7, DROSHA, DSCAM, DSCAML1, DSG2, DSP, DST, DUOX2, DUS2, DUSP5, DYNC1H1, DYRK4, DYSF, DZIP1L, E2F8, EAPP, ECPAS, EDAR, EDNRA, EFCAB7, EFHC1, EFHD2, EFNB3, EFR3A, EGFL8, EGFR, EGR1, EHF, EIF2S2, EIF3A, ELAVL4, ELK1, ELK3, ELK4, ELOVL2, ELSPBP1, EMC1, EMID1, EML5, ENO4, ENOX2, EP300, EP400, EPB41L3, EPHA3, EPHB6, EPPIN, EPPK1, EPRS1, ERBB4, ERC2, ERF, ERMARD, ERVW-1, ESCO1, ESPNL, ETV6, EVI5, EVX2, EXO1, EXOC3, EXOC3L4, EXTL1, F2R, F5, F8, FAAH, FAAH2, FAH, FAM111B, FAM120A, FAM135B, FAM149A, FAM167B, FAM168B, FAM171B, FAM184A, FAM209A, FAM219A, FAM227A, FAM3D, FAM9A, FAN1, FANCB, FASN, FAT1, FAT2, FAT4, FBN1, FBN3, FBRSL1, FBXL17, FBXL4, FBXO40, FBXO47, FBXO8, FCGR2A, FCRL4, FCRLA, FEM1B, FER1L6, FEZ2, FHOD3, FIBIN, FILIP1L, FIRRM, FIZ1, FKBPL, FLG, FLNB, FLRT2, FLYWCH1, FMN2, FN1, FNDC1, FNDC11, FNIP2, FNTB, FOXD2, FOXD4, FOXR2, FREM1, FREM2, FRG1, FRMD3, FRMD4A, FRMD7, FRMPD3, FSCN1, FSD1L, FSHR, FSIP2, FUT1, FUT6, FXR2, FZD5, G3BP1, G6PC1, GABRA1, GABRA5, GABRA6, GABRB2, GABRE, GABRP, GALNT10, GALNT3, GALNT6, GALNTL6, GAPDH, GARIN4, GART, GAS2L2, GC, GCLC, GCM2, GCNT1, GCNT3, GDF7, GET4, GFPT1, GFRA3, GGACT, GGT7, GH1, GHITM, GIGYF1, GJB3, GJC3, GLB1L2, GLB1L3, GLI2, GLI4, GLIS3, GLP1R, GLYATL3, GNAL, GNL2, GNS, GOLGA6L2, GOLGA8K, GOLGA8S, GORAB, GPANK1, GPATCH2, GPATCH2L, GPBP1L1, GPD2, GPNMB, GPR155, GPR39, GPR50, GPR75-ASB3, GPRASP3, GPT, GPT2, GRAMD2A, GRB10, GREB1, GRHL1, GRHL2, GRIA2, GRIK3, GRIK5, GRIN2A, GRIN2B, GRIN2D, GRIPAP1, GRK5, GRM8, GSDMD, GSE1, GSG1L, GSTA2, GTF2IRD1, GUCY2D, GUF1, GUSB, GYG2, H1-4, H2AC15, H2BW1, H3C6, HACD2, HACL2, HAPLN3, HARS2, HBD, HCFC1, HCN1, HCN2, HDAC1, HDAC2, HDAC4, HDAC6, HDAC7, HDLBP, HDX, HEATR1, HEATR3, HEATR4, HEATR5B, HECTD1, HELB, HELZ, HELZ2, HERC1, HERC2, HERC3, HERC5, HERPUD2, HIBADH, HID1, HIP1R, HIPK1, HIRIP3, HIVEP3, HLA-DRA, HMCN1, HMGCR, HNRNPH2, HOOK2, HOXB1, HOXC11, HPS4, HS3ST2, HS3ST4, HSD17B1, HSD17B10, HSD17B4, HSP90B1, HSPA8, HTR4, HUWE1, HYDIN, HYKK, ICA1L, ICE2, IDH3G, IFIT1, IFNAR1, IFNGR1, IGFALS, IGFBP2, IGFBP7, IGSF1, IGSF10, IGSF3, IGSF8, IGSF9B, IKZF3, IL13RA2, IL2, IL2RA, IMMP2L, INO80, INPP5D, INPP5E, INPPL1, INSIG2, INSM2, INSYN2B, INTS2, INTS7, INVS, IPO11, IQCB1, IQCK, IQGAP3, IQSEC1, IQSEC2, IRAK1, IRF2BP1, IRF3, ITGA1, ITGA7, ITGA8, ITGA9, ITGAD, ITGAV, ITGB4, ITGB5, ITPR3, JAK1, JAKMIP1, JAKMIP2, JAZF1, JKAMP, KALRN, KANK1, KAT6A, KCNE1, KCNH3, KCNIP4, KCNJ2, KCNJ9, KCNK4, KCNK7, KCNN2, KCNN4, KCNQ2, KCNQ3, KCNV2, KCTD18, KCTD19, KCTD2, KEAP1, KIAA0586, KIAA1549L, KIAA1958, KIF13A, KIF18B, KIF20B, KIF21A, KIF22, KIF26A, KIF26B, KIF27, KIF3A, KIF3C, KIF5C, KIRREL2, KIT, KLF1, KLF10, KLF6, KLF8, KLHDC9, KLHL12, KLHL2, KLK15, KLK4, KLK8, KMO, KMT2B, KMT2D, KMT5B, KNDC1, KPNA7, KRT13, KRT14, KRT16, KRT27, KRT33A, KRT71, KRTAP5-10, KRTAP9-6, KRTAP9-7, KSR1, KYNU, L3MBTL1, LACTB, LAMA1, LAMA2, LAMA3, LAMA5, LAMB2, LAMC1, LAPTM5, LARP7, LARS1, LATS1, LCE5A, LCOR, LEMD3, LENG9, LGR5, LGR6, LHX5, LIG3, LILRA4, LIMCH1, LIMK1, LMCD1, LMNA, LMOD1, LMTK3, LNPEP, LOC102724971, LPAR4, LPL, LRFN1, LRFN5, LRG1, LRIT1, LRIT2, LRP1, LRP10, LRP12, LRP1B, LRP2, LRP3, LRP4, LRP8, LRRC18, LRRC37A3, LRRC40, LRRC4C, LRRC53, LRRC55, LRRC61, LRRC66, LRRC9, LRRCC1, LRRIQ4, LRRTM4, LSG1, LSM10, LTA, LTBP1, LTBP2, LTBP4, LTK, LUC7L, LVRN, LY75, MAB21L1, MACF1, MACROH2A1, MAD2L1BP, MAD2L2, MAGEA10, MAGED1, MAGI1, MAN1A2, MAN2B1, MAP2K7, MAP3K10, MAP3K4, MAP4K4, MAPK14, MAPK15, MAPK8IP3, MARCKS, MAS1L, MAST1, MAZ, MBD3L5, MBOAT7, MBTD1, MCC, MDGA2, MECOM, MED12, MED12L, MED15, MED23, MED26, MEF2D, MEGF10, MEGF11, MEGF6, MEGF8, MEI1, MEP1A, METTL13, METTL25B, METTL27, MEX3A, MFSD2A, MICA, MICAL2, MICALL1, MICU1, MIDEAS, MIEF1, MIF4GD, MINDY1, MKX, MLH1, MLPH, MLX, MMP16, MMP24, MMP9, MMUT, MNDA, MOCOS, MOCS2, MORC2, MORC4, MORN3, MOSMO, MOSPD2, MPDU1, MPHOSPH10, MPHOSPH8, MPHOSPH9, MPP2, MRC2, MRGPRX3, MRGPRX4, MROH6, MRPL20, MRPL23, MRPL38, MRTFB, MSANTD4, MSH3, MSL3, MSR1, MST1, MTBP, MTCL1, MTG2, MTHFD1L, MTHFD2, MTMR10, MTMR9, MTNR1A, MTOR, MTRR, MTSS1, MTTP, MTUS1, MUC1, MUC12, MUC16, MUC17, MUC19, MUC2, MUC3A, MUC5B, MUC6, MUL1, MUTYH, MXRA8, MYBPC2, MYBPHL, MYEF2, MYG1, MYH14, MYH3, MYH6, MYLK, MYO10, MYO16, MYO18A, MYO1B, MYO3B, MYO5C, MYO7A, MYO9B, MYOD1, MYOM2, MYSM1, N4BP2, NACAD, NACC1, NALCN, NALF2, NAT14, NAV1, NAV3, NBEA, NBPF1, NBPF10, NBPF14, NCAM1, NCAPH2, NCDN, NCKAP5, NCOR2, NCR3LG1, NDRG1, NDUFA12, NDUFA7, NDUFS1, NEB, NECAB2, NECAB3, NECTIN4, NEK1, NELL1, NES, NEURL1B, NEUROD4, NF1, NFATC3, NFX1, NFYB, NGF, NHS, NHSL1, NIBAN2, NIBAN3, NID1, NIPBL, NKAP, NKTR, NLGN1, NLGN4X, NLRP11, NLRP8, NLRP9, NNT, NOL10, NOL4, NOP53, NOP56, NOVA1, NOX5, NPAS4, NPBWR1, NPHS1, NPR1, NR1I2, NR5A2, NRAS, NRBP1, NRCAM, NRDC, NRXN3, NSD3, NSMCE1, NT5C1A, NT5C1B, NTSR1, NUAK2, NUP107, NUP210L, NWD2, NXPH4, NYX, OAS3, OASL, OAT, OBSCN, OCA2, OCIAD2, OCSTAMP, OGDHL, OPA1, OPCML, OPLAH, OR10AG1, OR10H2, OR10H3, OR10P1, OR12D2, OR12D3, OR13G1, OR2AP1, OR2K2, OR2T12, OR2T3, OR2T6, OR2T7, OR2W1, OR4A16, OR4C6, OR4D10, OR4D11, OR4K14, OR4K15, OR4N2, OR4P4, OR4X1, OR51B5, OR51E1, OR51L1, OR52A1, OR52I2, OR52N2, OR52R1, OR5D13, OR5L1, OR5L2, OR5M1, OR5M3, OR5V1, OR6C1, OR6C65, OR7C2, OR8J1, OR9Q2, ORAI3, ORMDL1, OSBP2, OSMR, OTOG, OTOGL, OTOP1, P4HA1, PABPC1, PABPN1, PADI1, PAGE1, PAK1IP1, PALLD, PALM, PAN2, PANK4, PAPLN, PAPSS2, PAQR8, PARD6G, PARP4, PARS2, PATL2, PAXBP1, PAXIP1, PCDH10, PCDH11X, PCDH11Y, PCDH15, PCDH17, PCDH9, PCDHA10, PCDHA12, PCDHA13, PCDHA2, PCDHA9, PCDHB10, PCDHB8, PCDHGA1, PCDHGA4, PCDHGB6, PCK2, PCMTD1, PCSK2, PDE10A, PDE11A, PDE4D, PDE4DIP, PDE9A, PDGFRB, PDK1, PDXK, PDZD2, PDZD9, PDZRN3, PEAK1, PEAR1, PEG3, PEX1, PFKFB4, PFKP, PGAP2, PHAF1, PHB2, PHF10, PHF21A, PHF23, PHF3, PHIP, PHLDB1, PHTF1, PI4KA, PI4KB, PIAS4, PICALM, PIGG, PIGO, PIK3C2B, PIK3C3, PIK3CA, PIK3CG, PIK3R5, PIP4P2, PIR, PKHD1L1, PKMYT1, PKP4, PLA2G2F, PLA2G4A, PLA2R1, PLCG1, PLCG2, PLCL2, PLEC, PLEKHB1, PLEKHH3, PLEKHM1, PLEKHM2, PLIN3, PLIN4, PLIN5, PLK3, PLK4, PLXDC2, PLXNA1, PLXNB2, PLXNB3, PLXNC1, PNLIPRP3, PNMA2, PNN, PNPLA2, POGLUT3, POLDIP2, POLN, POLR2A, POLR3E, POSTN, POTEF, POTEI, POU2F3, POU3F3, POU5F1B, PPFIA1, PPIAL4G, PPIL2, PPM1A, PPM1J, PPM1L, PPOX, PPP1R10, PPP1R14A, PPP1R21, PPP3CB, PPP4R1, PPP6R2, PRC1, PRCP, PRDM2, PRDM5, PRELID3B, PREX2, PRICKLE2, PRIM2, PRKAR1A, PRKAR2B, PRKCSH, PRKDC, PRKRA, PRKX, PRL, PRMT5, PRPF3, PRPF8, PRPSAP2, PRR14L, PRR5-ARHGAP8, PRRC1, PRRX1, PRSS33, PRSS35, PRSS36, PRSS53, PRUNE2, PRX, PSD4, PSG1, PSG4, PSG6, PSKH2, PSMB4, PSMD11, PTCHD1, PTCHD4, PTEN, PTGER2, PTGS2, PTH1R, PTK2B, PTPN12, PTPN13, PTPN18, PTPN21, PTPRH, PTPRQ, PTPRT, PTPRZ1, PTRHD1, PUF60, PUM1, PUS7L, PWWP2A, PXDN, PYCR1, PYGM, PZP, QPCT, QSOX1, RAB11FIP1, RAB8B, RABGAP1, RABL6, RAC3, RACGAP1, RAD50, RAG2, RALBP1, RANGAP1, RASA3, RASAL1, RASGRF1, RB1, RBBP4, RBBP6, RBL2, RBM45, RBMS2, RBMXL3, RBP3, RCOR3, RCSD1, RD3L, RECQL4, RELCH, RERE, RET, RETREG1, REV3L, REXO1, RFLNA, RFTN2, RGL1, RGS12, RGS16, RGS19, RGS7, RHEB, RHOT2, RICTOR, RIMKLB, RIN1, RIPOR1, RMND5A, RNASEL, RNF111, RNF139, RNF20, RNF207, RNF213, RNF6, ROCK1, ROCK2, RP1L1, RPGRIP1, RPL5, RPLP0, RPSA2, RSPO4, RSPRY1, RTL9, RUNX2, RWDD2B, RXFP2, RXRG, RYR2, RYR3, S100A8, S100Z, SACK1A, SACS, SAFB, SALL2, SAMD9L, SAP130, SARM1, SARS2, SASH1, SAXO2, SBF1, SBNO2, SCARF1, SCG3, SCGB1D4, SCN10A, SCN2A, SCN7A, SCN8A, SCP2D1, SCRN2, SDK1, SEC23A, SEC24B, SEC61A1, SEC62, SECISBP2, SELENOV, SELL, SELP, SEMA4B, SEMA5A, SEMA5B, SEMA6D, SENP1, SENP8, SERPINB4, SERPINB7, SERTAD4, SETD1B, SETD4, SETD5, SF3B1, SGF29, SGK3, SH3BP1, SH3BP2, SH3BP4, SH3BP5, SHANK3, SHISA9, SI, SIDT2, SIGLEC1, SIGLEC11, SIGLEC12, SIGLEC6, SIN3B, SINHCAF, SIPA1L2, SIPA1L3, SIRAL1, SIRPD, SKAP2, SKOR2, SLC12A2, SLC12A6, SLC12A7, SLC15A4, SLC16A10, SLC16A11, SLC16A2, SLC17A2, SLC1A7, SLC22A15, SLC22A24, SLC25A1, SLC25A3, SLC25A39, SLC25A4, SLC25A42, SLC26A11, SLC27A3, SLC2A1, SLC34A1, SLC35G1, SLC36A4, SLC37A3, SLC38A12, SLC41A3, SLC43A1, SLC45A3, SLC4A1, SLC4A3, SLC4A8, SLC5A10, SLC5A6, SLC6A14, SLC6A3, SLC6A7, SLC6A8, SLC8B1, SLC9A5, SLC9A7, SLC9C2, SLCO1A2, SLCO2B1, SLCO4C1, SLFN14, SLFN5, SLIT1, SLIT2, SLITRK2, SLITRK3, SLX4IP, SMAD3, SMAD4, SMAP1, SMARCAD1, SMC2, SMG1, SMIM20, SMIM22, SMIM23, SMTN, SMTNL1, SNED1, SNTA1, SNX16, SNX18, SNX32, SOFU1, SON, SOX11, SOX12, SOX8, SOX9, SPAM1, SPATA20, SPATA2L, SPATA31D1, SPATC1, SPEF2, SPEN, SPHKAP, SPIN3, SPOCD1, SPRR3, SPTA1, SPTAN1, SPTBN1, SPTBN4, SPTBN5, SRARP, SRRM2, SRSF4, SSBP1, SSH2, SSH3, SSTR1, SSTR5, ST3GAL5, ST7, STAB1, STAB2, STARD9, STAT5B, STC1, STEAP1, STEAP3, STK11, STK25, STK3, STK31, STMN2, STOX1, STX4, SUCNR1, SUGCT, SULT1C3, SUN1, SV2B, SVIL, SVOP, SYCE3, SYNE1, SYNE2, SYNGR1, SYNM, SYNPO, SYT10, SYT14, SYT6, SYT9, SZT2, TAAR1, TADA2B, TAF1B, TAOK1, TAOK3, TAPBPL, TARBP1, TAS2R14, TAS2R7, TAX1BP1, TBC1D1, TBC1D31, TBC1D32, TBCC, TBK1, TBX3, TBX6, TBXAS1, TCEAL6, TCEANC, TCERG1L, TCF20, TCHHL1, TCP11L2, TDRD10, TDRD6, TECPR2, TENM2, TERT, TESK1, TET2, TFAP2D, TG, TGFBRAP1, TGIF1, TGM1, TH, THADA, THAP2, THBS3, THEMIS, THSD1, THSD7A, THSD7B, TIAM1, TIMELESS, TIRAP, TJP3, TLE2, TLN1, TLN2, TLR10, TLR2, TLR8, TM9SF4, TMC4, TMC6, TMEFF1, TMEM131, TMEM132C, TMEM132E, TMEM170B, TMEM179, TMEM41B, TMEM45B, TMEM63C, TMEM67, TMEM79, TMEM94, TMEM98, TMPRSS4, TMPRSS6, TMPRSS9, TMTC3, TNC, TNFRSF10A, TNFRSF11A, TNR, TNRC18, TNXB, TOGARAM1, TOM1, TOM1L1, TONSL, TOP2B, TOPAZ1, TOR3A, TOR4A, TP53, TP53I13, TP53TG5, TPBG, TPO, TPP1, TRAFD1, TRANK1, TRAPPC11, TRAPPC12, TRAPPC9, TRDN, TRHDE, TRIM32, TRIM35, TRIM43, TRIM5, TRIM55, TRIM58, TRIM66, TRIO, TRIP11, TRIP12, TRMT10A, TRPC4AP, TRPC6, TRPM1, TRPM3, TRPM4, TRPM6, TRPV4, TSC1, TSHZ1, TSLIG3C, TSNARE1, TSPAN2, TSPYL1, TTC3, TTC39C, TTC6, TTC7A, TTF2, TTLL10, TTN, TUBB2A, TUBB4B, TULP4, TXNDC8, TXNIP, TYK2, UBC, UBE2QL1, UBE3A, UBE3B, UBFD1, UBL7, UBR1, UBR5, UBTF, UBXN1, UBXN11, UBXN6, UFL1, UGT1A10, UGT1A3, UGT2B10, UGT2B15, UGT2B4, ULBP1, ULK4, UMOD, UMODL1, UNC13B, UNC45A, UNC5A, UNC79, UPK1A, UPP2, UQCRC1, USH2A, USP13, USP14, USP17L2, USP19, USP24, USP32, USP38, USP42, USP5, USP9Y, UTP18, UTRN, UVSSA, VARS1, VARS2, VAV1, VCPKMT, VEZT, VN1R2, VOPP1, VPS13A, VPS13B, VPS13D, VPS16, VPS28, VPS35L, VPS45, VWA2, VWA3A, VWF, VXN, WASF3, WASHC4, WASHC5, WBP1L, WDFY1, WDFY4, WDR18, WDR19, WDR36, WDR49, WDR59, WDR6, WDR76, WDR81, WDR87, WDR93, WHRN, WNK3, WNT7A, WRNIP1, WTAP, WWP1, XAB2, XBP1, XIRP2, XKR4, XKR6, XKR7, XPO4, XRCC4, XRN1, YIF1A, YIF1B, YJU2B, YY1AP1, ZAN, ZAP70, ZBBX, ZBED4, ZBTB1, ZBTB20, ZBTB21, ZBTB3, ZC2HC1A, ZC3H11A, ZC3H11D, ZC3H12C, ZC3H13, ZC3H3, ZC3H8, ZC3HAV1, ZCCHC17, ZDHHC24, ZDHHC3, ZEB1, ZFAT, ZFHX3, ZFHX4, ZFP14, ZFP36L2, ZFP91, ZFP92, ZFYVE19, ZFYVE26, ZMYM6, ZNF141, ZNF143, ZNF169, ZNF17, ZNF175, ZNF2, ZNF205, ZNF235, ZNF236, ZNF285, ZNF324, ZNF324B, ZNF335, ZNF33A, ZNF341, ZNF384, ZNF420, ZNF425, ZNF429, ZNF43, ZNF454, ZNF460, ZNF469, ZNF485, ZNF525, ZNF528, ZNF532, ZNF534, ZNF541, ZNF558, ZNF574, ZNF579, ZNF587, ZNF594, ZNF609, ZNF615, ZNF653, ZNF658, ZNF662, ZNF672, ZNF674, ZNF691, ZNF696, ZNF700, ZNF71, ZNF711, ZNF724, ZNF726, ZNF728, ZNF768, ZNF777, ZNF780A, ZNF787, ZNF804A, ZNF816, ZNF831, ZNF837, ZNF841, ZNF853, ZNRF3, ZRANB1, ZSCAN18, ZSCAN29, ZSWIM2, ZXDA
Column: 41467_2024_44875_MOESM4_ESM.xlsx-SD1-Unnamed_8

Genes (101): ACVRL1, ADAP2, APLN, BANK1, BCL6B, BMP6, BMX, CA4, CD160, CD19, CD1A, CD1B, CD1E, CD22, CD28, CD3D, CD3G, CD5, CD6, CD79A, CD8A, CD8B, CDH5, CLEC10A, CLEC14A, CLIC2, COL1A1, COL3A1, COL6A1, COL6A2, CR2, CSF1R, CTLA4, CXCR1, CXCR2, CYP4F3, DCN, EDN1, EMCN, EOMES, ESAM, ESM1, FAM124B, FCGR3B, FCRL2, FGFBP2, FLT3LG, FPR3, GNLY, GREM1, HAL, HECW2, HHIP, ICOS, KCNJ15, KDR, KIR2DL1, KIR2DL3, KIR2DL4, KIR3DL1, KLRC3, KLRC4, KLRD1, KYNU, MAL, MEGF9, MMRN1, MMRN2, MS4A1, MYCT1, NCR1, PALMD, PAMR1, PAX5, PBX4, PEAR1, PGF, PLA2G7, PLXNA2, PTGDR, PTPRB, RASSF4, ROBO4, SH2D1B, SHANK3, SHE, SIRPG, SLC25A37, STEAP4, TAGLN, TECPR2, TEK, TFEC, THEMIS, TIE1, TLE3, TNFRSF10C, TNFRSF25, TRAT1, VEPH1, VWF
Column: 41467_2024_44875_MOESM7_ESM.xlsx-FigS4-HUGO_symbols

Paper: PMC10806253
